Paper: PMC6646342
Gene lists read by software from the paper's tables and supplementary files (Rummagene). Names were converted to human gene symbols, whatever the organism studied; row order is not kept.

Column: 41467_2019_11236_MOESM5_ESM.xlsx-Sheet1-Gene; 41467_2019_11236_MOESM9_ESM.xlsx-Table_S2-Gene
Caption: Supplementary Data 2
Genes (15): CCND2 WNT5B CLSTN1 ID1 MAPK9 AXIN1 PLEKHM1 NFATC2 PTPRH KDM5A COL1A1 ITPR1 AXIN2 E2F1 MATN2

Column: 41467_2019_11236_MOESM9_ESM.xlsx-Table_S6-Gene
Caption: Supplementary Data 6
Genes (49): KAT7 SNF8 NME1 SPAG9 ATP5MC1 PDK2 SLC6A8 ITGA3 PNPLA3 CALCOCO2 MRPL27 SPOP CHST5 ZNF607 UBE2Z DLX4 PHB1 LRRC59 LUC7L3 ZNF652 DPF2 UBAC1 SLC35B1 DCD PRX HR XYLT2 GRIK3 EPN3 RSAD1 RAB2B RASL10A PROKR2 AURKC BCL2L2 FAM117A TOB1 GDF15 ANKRD40 PPP1R9B UTP18 PTPN12 SLC5A1 PGLYRP4 DLX3 NOCT SPATA20 RASD2 RABL2A
